Paper: PMC7938415
Source: Rummagene, which extracts columns of genes from supplementary tables. Genes are given as human symbols even where the study used another organism, and not in the table's order.

Column: CAS-110-3368-s001.docx-2-Genes
Caption: at diagnosis and family history of breast cancer, were included in the study (Table **S1**)  Click here for additional data file
Genes (15): PMS2, RAD50, ERCC2, RAD51D, CHEK2, ATM, FANCC, MSH2, MLH1, TP53, RAD51C, BLM, NBN, PALB2, MSH6
